Source: Rummagene, which extracts columns of genes from supplementary tables. Genes are given as human symbols even where the study used another organism, and not in the table's order.

Genes (34): CEP78 NCAPD2 GTSE1 DEPDC1B ARHGAP11A XPO7 DCLRE1B BLM KIF18A ARHGAP11B MCM10 KIF15 TTK CENPE KIF2C ZRANB3 SGO2 DNA2 KIF14 BUB1B FANCD2 DLGAP5 RAD21 KIF20A CCNA2 SGO1 KIF20B NCAPH PRR11 TNPO3 DEPDC1 ASPM KNL1 KIF18B
Column: 12920_2020_800_MOESM1_ESM.xlsx-Sup_table_2_common_regulon-Unnamed_1
Caption: The **1**  Additional file 1: Supplementary Table 1: MR DA and DE signatures for the 10 datasets. “MR_set”, categories of functions of MRs (TF, transcriptional factor; TFcoFac, transcriptional co-factors; SigPathway, signal pathway); “regulon_size”, number of regulons for a MR; “rank_cat”, category of ranking. For example, 100 indicates that the MR is a common MR of the top 100 activated MRs in the 5 discovery datasets. -100 indicates that the MR is a common MR of the top 100 suppressed MRs in the 5 discovery datasets. 0 indicates the MR is not the common top MRs in the 5 discovery datasets. “nes.”, the NES score of a MR in a dataset calculated using VIPER, representing the DA signature. “pval.”, the P-value of the NES from the VIPER analysis. “t.”, the value representing the DE signature (e.g. the t-statistics for microarray). “DiscoverySet_DA-DE_consistent”, whether the DA and DE are consistent. The DA-DE Consistency set was selected using |DE| value> 3 and same sign as DA in all the five discovery datasets. Supplementary Table 2: DE signatures of the common regulons of TOP2A and CENPF for the 10 datasets. “MOR_sign”, sign of MOR (positive (1) or negative (− 1) MOR for both TOP2A-regulons and CENPF-regulons). “DE.average”, the average values of the DE values for the 10 datasets. Supplementary Table 3: Network of TOP2A, CENPF and their regulons. “Regulator” is the gene ID of a MR (here CENPF or TOP2A). “interaction” is always “regulate”. “Target” is the regulon of a regulator. “MOR”, mode of regulation, ranges between − 1 and + 1. “likelihood”, range from 0 to 1, an edge weight that indicates how strong the mutual information for an edge is. All information was extracted from the aracne.networks R package. Supplementary Table 4: “Functional Annotation Clustering” analysis of the 34 TOP2A-CENPF common regulons on DAVID 6.8 website. See DAVID website for details of methods used and interpretation of header names. “Category”, the gene annotation category. UP_KEYWORDS, UniProt Keywords annotation of genes; UP_SEQ_FEATURE, UniProt sequence feature annotation of genes; GOTERM_BP_DIRECT, Gene ontology biological process annotation; GOTERM_CC_DIRECT, Gene ontology cellular component annotation. Supplementary Table 5: CENPF and TOP2A expression in dataset Biewenga_2008 (GSE7410). The expression data were extracted from GEO database using GEO2R tool. The probe ID is indicated after the gene symbol. “Avg_Gex”, the average expression value of CENPF and TOP2A. “sample_type”, sample type (N, healthy cervical tissue; C, Early stage cervical tumour without lymph node metastasis; M, Early stage cervical tumour with lymph node metastasis). Supplementary Table 6: CENPF, TOP2A expression and clinical, molecular data in CC samples in TCGA. The clinical and molecular feature information were from the supplementary Table 1 and 2 of the publication: The Cancer Genome Atlas Research Network et al., 2017. The expression values of CENPF and TOP2A were downloaded from TSVd [...]

Paper: PMC7541258
